Paper: PMC10794732
Source: Rummagene, which extracts columns of genes from supplementary tables. Genes are given as human symbols even where the study used another organism, and not in the table's order.

Column: fvets-10-1287844.nxml-Table_3-Marker
Genes (8): CCL2, CRP, CXCL8, IL10, IL15, IL18, IL6, IL7
